Paper: PMC7507035 (part 1 of 2)
Gene lists read by software from the paper's tables and supplementary files (Rummagene). Names were converted to human gene symbols, whatever the organism studied; row order is not kept.

Column: EMBR-21-e50446-s003.xlsx-Dataset_EV2-Gene_names
Caption: unambiguous identification of secreted proteins with high efficiency and quantitative accuracy (Dataset EV1 and **EV2**)  DatasetEV2  Click here for additional data file
Genes (2141): CD55, PLD3, NRP1, RTN4RL2, BST2, GPC1, PDCL3, LACTB2, HSPE1, RPL35, LRP6, ADAM12, RMDN3, THOC3, RCC1, EIF6, PGAM1, NRCAM, ATP6V1C1, PRSS23, S100B, GNPTG, TMEM109, ATRN, SULF2, IFIT1, EFCAB14, RHOA, CFB, EIF2B5, GCNT2, TPI1, LTA4H, LMNA, RPL22, TERF2IP, COPS3, ACTL6A, PRPF40A, CYCS, MET, TALDO1, CPQ, VTN, SMC2, COL5A3, CHMP5, RRAS, COL6A1, MAN2A2, STAT1, STK24, WBP2, SNX6, GPS1, HNRNPR, CPD, RPL6, VBP1, ADI1, S100A13, TCEAL4, CPNE3, PTPRJ, DNPEP, BRK1, HMGN1, CZIB, LMAN2, PEPD, COX17, TBL1XR1, BPNT1, CADM1, SRSF7, ABCA5, SH3KBP1, HLA-A, YWHAZ, PLOD3, PTPRK, TSLIG1, CTBS, PAICS, DNAJC10, OGA, UBE2K, ITGB8, ACO2, EEA1, SCARB2, HP1BP3, AK3, UQCRH, PRKAR2A, NAGPA, UBXN1, ISLR2, PAFAH1B2, B4GALT1, CWC27, BAX, HNRNPH1, OCA2, STK10, PRCP, LSM1, PDCD10, MEAK7, CIAPIN1, TUBB4B, VPS37C, APPL1, ABRACL, ITGA4, ITGA3, RPL15, FSTL1, PPP1R7, SLIT2, LDHB, NANS, MAN1A1, SLC16A1, ESYT1, NDST1, EIF4E, HNRNPAB, TRIOBP, CDON, NID1, NID2, MMP8, USP9X, LAMB1, MIF, SBDS, UFC1, CNOT3, SDCBP, ACTR3, PYCR3, CTTN, ALDH9A1, MESD, SKP1, APOD, SNRNP70, PCOLCE2, EPHA5, ARL8B, VEGFA, ATP6V1G1, SRRM2, GRIPAP1, PGP, FEN1, CRYZL1, IAH1, GOSR1, PRP4K, TPR, GRB2, RSU1, DNAJA1, HMGN5, CNOT12, TGFB2, ENSA, SRPX, LARS1, PSMD11, CHCHD4, MAN2B1, FAH, RTN4R, EIF2S2, PCMT1, KMT2C, PDXK, S100A11, PAFAH1B1, PFDN5, UBR7, RPS25, CAPNS1, SORT1, PPIF, ACIN1, RAD21, CTSK, PTMS, LRP1, RAP1B, PSMA5, HINT2, CEACAM1, BCLAF1, BACE2, IRGQ, SLC7A5, ASNSD1, DIAPH1, IGFBP4, SERPINF1, HARS1, SNCA, CHST3, PFN2, HNRNPF, PARVA, ADAMTS7, FNTA, CLSTN3, TMPO, PPFIBP1, AP2M1, ENPP2, MSH2, SERPINE2, PTPRM, TRAP1, XRCC5, EPS15, AIMP1, ATP6V1F, TNPO1, EMILIN2, SEMA3D, HINT1, S100A16, GOPC, G3BP2, TF, PRRC2C, GINM1, TPD52, RPL11, FAU, TIMP3, IQGAP3, SRA1, HSPA5, RAB2A, EXOSC7, NUDT5, RPS9, PSME3, HLA-C, TSPAN6, IDS, STAU1, RPS21, LRP11, RPS23, GLMP, PDGFD, YTHDC1, TIGAR, EHD4, RAP2C, ACTG1, ARMC9, GOLIM4, CS, SERBP1, PSPC1, RAP1GDS1, TPM4, CBX5, PSME2, NOP56, TLN1, SNRPD3, ACAP2, QPRT, SRP68, CALML3, RBM8A, USP5, EML2, TMOD3, DHPS, BZW1, FKBP1A, SMPD1, DCPS, FKBP4, MYG1, DNER, RPL30, DCD, CCDC124, ADPRS, BOLA2, ISLR, SLC1A5, ARGLU1, SECTM1, RPS2, TTC13, ECM1, FLNB, NECTIN1, IST1, RNASET2, BCL2L13, RAB10, SPTBN1, RPL9, CPSF3, NPM1, TXN, CHMP1B, PSIP1, SPAG9, LDLR, MTPN, RPL23A, CYB5A, EXT1, ECHS1, OGFOD1, STOM, ACTR2, TSR2, TSPAN3, FDPS, SEMA6A, MANBA, LIPA, CA14, HLA-E, DHX15, TDO2, RPS8, UGGT1, IGSF3, SNRPE, MRTO4, PSMG1, ADAM19, CTSL, DHX9, HEXA, PPP1R12A, DNAH5, STAT3, RPLP2, NAMPT, PCYT2, PURA, MIER1, EPHA4, UBLCP1, KCNAB2, PPIA, XPNPEP1, PLXNB2, MRC2, PGM1, SPP1, SFN, ZFYVE16, PTPRU, CNBP, ATP6AP1, CPNE2, PRDX2, CAPZA1, CDH13, FAM20C, PDAP1, CAPRIN1, GNB2, CSTA, DPP7, MRI1, SRSF11, BICD2, TES, PYCARD, TXNL1, TCP1, EFTUD2, SDHA, OPTN, NIF3L1, GLRX3, RCN3, GIGYF2, HNRNPA2B1, RPL36, RECQL, SMARCC1, QPCT, HEG1, RPS6, GMPS, RASA1, ANXA6, TXNDC12, XPO7, PGM3, CTNNB1, LZTFL1, IDH2, UBA2, CD151, CLIC1, MAP2K1, RPS3, SEMA7A, MDH1, CPOX, CDH4, GNS, HNRNPA0, F3, IDI1, FERMT2, BRI3, CSTF2, THRAP3, KHDRBS1, WASL, CLSTN2, SDC2, EIF2B1, LIMS1, COL1A2, RAB27A, CDV3, MDH2, SNX1, UCHL5, ABHD10, PPIL3, POTEF, PCDH18, ARHGAP17, SH3BGRL3, RAP1A, LOXL3, ECH1, NUDCD2, PRDX6, S100A10, AHCY, USP8, AP1M1, SRCAP, PFN1, MYH10, FKBP3, ADGRL2, NFU1, VPS29, TRMT112, CTNND1, DNAJB1, BMP1, KHSRP, PRKCSH, CUL1, DBNL, PSMD6, CREG1, LRP8, PFDN4, CDH11, GLA, CARHSP1, ZC3H18, TYMP, EIF3A, ADD1, HMGA1, ACTBL2, EEF1B2, EDF1, VAT1, MICB, LRATD2, ITGA6, NHERF1, ARHGAP1, GBE1, LGALS3BP, B2M, PSMB10, STIP1, FBN2, TOLLIP, KPNA2, GM2A, IARS2, FAM50A, IDI2, APIP, C1QL1, FAHD1, HNRNPL, HNRNPDL, IGFBP7, ZNF207, NUDCD1, FASN, QDPR, PPP1CB, NSF, SAAL1, P4HA2, EFNA5, USP10, COL3A1, CST3, DCPH1, PACSIN2, EPHB2, RPL27A, JMJD6, OGFR, TRA2B, PSMC1, CD276, KPNB1, PSMA2, MAT2B, RPL18, TBCA, SRGN, VARS1, DDX1, IMPDH2, HIBADH, TGOLN2, CTSZ, ARPC3, MCM5, PRNP, CTNNAL1, DEK, DDB1, MEGF8, RBM3, CPE, CSNK2A2, PSMD10, CFL2, MATN2, DDX21, EPHA2, EIF4A1, VPS26B, EIF4EBP1, RPS7, DR1, DNASE2, PARP1, BTF3L4, ME2, SH3BGRL, CNP, FGFR1, DDR2, EPHB4, LMNB2, ITCH, NQO2, CSDE1, CEMIP2, VCAN, CCDC80, UGP2, UBE2V2, CD46, ERBB2, NIBAN2, HSP90AB1, NAPA, COL5A1, RBBP9, HDGFL3, POLE3, UBQLN1, DCTN3, DLG1, SPOCK1, HSP90B1, RABEP2, RPL34, RARS1, USP9Y, TP53I3, DUT, PSMB9, MKI67, PLEKHB2, ANP32B, RPS5, NECTIN2, SNAP23, PSMD14, DARS1, BCAS2, DAG1, RALY, FAM91A1, BSG, COPG2, ATP6AP2, LOXL2, ACADM, SCPEP1, ELAVL1, PHPT1, DPYSL5, SAFB, EFHD2, CRKL, GNAO1, FLNA, FUCA1, ACP2, HIP1, UBE3A, DBI, FKBP10, XRCC6, PSMB3, AP2S1, HSPH1, PKHD1L1, RPL31, ADAM10, MARCKSL1, ILF3, DPP3, MLPH, DFFA, QSOX1, DDX39A, GYS1, EIF1AD, KYAT1, PGRMC1, BCAP31, CFAP91, CBX1, HYPK, KYAT3, TUBB, ATP5F1A, MIEN1, RCN2, GATD3, SRRT, LGI3, ERAP1, PBK, CCDC178, PRKAR1A, TYR, UBFD1, A2M, KARS1, NAE1, HYOU1, UBE2A, STAG2, DUSP3, PPP6R3, SDF2L1, PURB, MCM2, SERPINB8, BPHL, RTCB, CADM4, RTRAF, BTD, HDGF, PAFAH1B3, FSTL3, P4HB, TSPAN4, TXN2, ADAMTS2, NMT1, C3, ARPC5, CLIC4, FUCA2, GAPVD1, PAEP, HNRNPM, SERF2, ANP32A, PROCR, RALGAPA2, MELTF, PFAS, MSRB3, TMEM59, EIF4G1, FHL1, CEP55, FTH1, COPS6, CBX3, NFASC, PFDN6, RPL23, HDAC2, OLFML2B, PPP6R1, TOP2A, PVR, EIF5, HSPA8, PBDC1, EIF3I, RNH1, NEDD4, SPDL1, PDIA4, SERPINB1, IDE, FKBP14, UBE2S, RMDN1, PLA2G15, GSTM3, CTNNBL1, EFNB1, EIF5B, SF3B3, CAT, IGF2R, SLC16A3, IPO7, ITGB1, RAI14, ANXA5, SRI, SRSF2, SOD2, RACK1, HK1, AKAP12, RPS19, PPIB, BPNT2, CACYBP, EEF1A2, OXSR1, RANBP1, COPA, GART, RRBP1, CD2AP, ACP1, OLFM1, SDSL, METRNL, TXNDC17, TACC1, ALDOA, NUTF2, PPWD1, RPL19, WDR48, IL6ST, HNRNPK, NAP1L1, PEF1, SMC3, PPP1R9B, GCSH, RAD50, ALDOC, NONO, ROCK2, RPS20, HABP2, TNFRSF21, PDCD5, AP2B1, ITM2B, CCDC50, ARL8A, WARS1, ROBO2, SRSF4, OSTM1, NPTXR, SYNCRIP, STRAP, CHMP4A, RSL1D1, TCOF1, TNFAIP6, DNAJC3, TATDN1, IGF1R, CLCN7, RNMT, TFRC, ABCE1, LAP3, SOD1, SMYD5, ITGA2, SPARCL1, LMAN1, GALNT7, PTGES3, ACTN3, CTSS, LRRC4B, PSMD8, MGAT4B, ATG7, AIFM1, DIP2B, VIM, MATN3, UBE2L3, BROX, TBC1D23, MCM3, DCTN2, PRDX4, RPRD1B, PLBD2, HSPA1A, EIF3F, SEMA5A, SEZ6L2, SIAE, PHF5A, PARP4, AGO2, TPP1, TIMM10, MSN, PPP2R1A, DKC1, RPL35A, LZIC, PCNA, SMC1A, GRHPR, BAG3, MAN2A1, SUMO4, DDX46, ADAM17, TUBB3, VPS28, ZNF175, XTBD1, PYGB, RAB38, OTUB1, SLC16A6, EGFL7, MMP17, DDAH2, PRUNE2, LAMA1, PPT2, LSM8, BCAM, YWHAB, EIF3B, FARSA, SCRN3, TWSG1, SRSF9, WDR5, PCDHGA10, AARS1, ZC3HAV1, TPP2, THOP1, SVEP1, SUMO3, CTSD, SAE1, MCM4, NPC1, ETF1, LMO7, TCN2, FLRT2, S100A4, EFEMP1, TSKU, BOC, MACROH2A1, HLA-G, CPSF6, FABP5, IGSF8, MAGEC2, WDR82, NCAM1, ANGPTL2, CCDC25, MCAM, ARIH1, PTGR1, JPT1, PSMB7, PPP3CA, TRAPPC3, FSCN1, PSMB1, L1CAM, NOP2, RPL5, AGRN, CHST11, SEPHS1, AP1B1, STC1, PTPRZ1, SMS, PLCB3, EGFR, FKBP7, PSMA7, CLU, PEBP1, UXS1, FLYWCH2, PAIP1, SRP9, CCDC12, UBE2H, IL6, AK1, MXRA5, CORO1C, RPS12, EPRS1, PDS5B, KIT, B3GNT2, KIAA0319L, PDLIM1, LCP1, VCL, GORASP2, AP2A1, ARPC1B, JAG1, RPL29, RFTN1, RAP2A, CTSV, SCAMP3, ITIH4, GNAS, PGD, PLS3, TIMP1, CAST, RBMX, PZP, EIF3M, PPT1, PUF60, GNG12, BKGD, POLR2H, SMPDL3A, CD36, SFPQ, TWF1, TSSC4, CAPN1, CHL1, VWA1, GTF2F1, RBM12, LAMA5, CNPY2, EIF3E, RPL13, SNRPD2, GSS, CLSTN1, ANP32E, IMPA1, ACAA1, PITPNA, MYH9, TRA2A, GRPEL1, ACO1, CHMP2B, PPA2, CKAP5, HAGH, MIX23, CUTA, API5, SERPINH1, PFKP, SUMO2, CX3CL1, RPL24, STX3, WIPI1, AHNAK, CPA4, NPTX2, ADH5, RPS24, HSPBP1, COPS5, HSP90AA1, SLC39A6, ARPC2, AXL, WNK1, AHSA1, RAB32, CDH2, RPS27, WDR12, ATP1A2, PCNP, RTN3, CALU, LRRFIP1, ATF6, STX6, ERO1A, HSBP1, GIPC1, PLSCR1, ATL3, IPO5, TARS1, NUDT9, PITRM1, PTPRG, ENAH, GFUS, COPZ1, PDGFC, CD81, GFPT1, SCG2, PPP4R3A, ATP6V1A, CCL5, CLUH, HSPD1, PPME1, LSAMP, EDC4, CFDP1, CAD, LRRC47, PFDN2, MAVS, ATP5F1B, GYG1, SELENBP1, ARF4, CDC25B, COPB1, EIF2A, NENF, RPL4, PLPBP, ETHE1, RPL32, ARCN1, CD109, C1RL, ACP5, ENG, NPLOC4, HSPA1L, CEMIP, FURIN, GMFB, PREPL, NAA10, ACAT2, PGK1, CDC37, CDC42, MTHFD1, ISOC1, TXNDC15, MEGF10, TGFB1, CAPZB, PLEC, LINGO1, GPHN, MPO, PMM2, ITFG1, SWAP70, NIT2, LAMA3, CLTCL1, CDK2, SRP14, GNA11, CHMP4B, CSRP1, STAMBP, MAT2A, CANX, EEF2, FAP, TRIP10, GGH, PI15, KITLG, LUC7L2, PSMD7, PMEL, SPINT1, EDIL3, PSMD5, RABEP1, RPS13, RPL12, CLTC, IFI30, RRP9, CAVIN1, CYRIB, SEMA6B, RNF40, LTBP3, AP1S2, IDH1, ITIH5, RPS15A, LAMP2, NXN, SARNP, PDXP, HMGB3, ENPP5, LONP1, PXDN, TRIM16, RALB, RPL10A, OXCT1, CD302, LYPLA2, PRDX5, HEATR3, VPS4B, NDUFAB1, SEC24C, TGM2, CTPS1, PDCD1LG2, RHOG, SNRPB2, PALM2AKAP2, CRYL1, UBE2V1, COTL1, VLDLR, IARS1, SSC5D, HUWE1, ATXN10, GANAB, TNFRSF11B, NME1, PKM, CHID1, VPS26A, SERPINB6, DCUN1D1, NEO1, EEF1G, AK2, RAD23B, SF3B5, NUCKS1, CSE1L, GALNS, PABPN1, SON, SNRPD1, SUPT5H, CCAR2, PIN1, KLC1, DYNC1H1, GALNT18, DCBLD1, HCFC1, LRRFIP2, DNPH1, PPIE, HNRNPD, SLC39A10, GRN, RAB5C, SEMA3A, PROS1, METAP2, ACOT7, XYLT1, GOT1, STX7, GSR, BCAN, TNPO3, CCT4, PSMD1, DNAJB11, PSMB4, ARL3, LRPPRC, EXOSC2, WDR77, CD47, USP14, CRELD2, GMDS, PDLIM5, GPNMB, SNRPA1, TXLNA, H4C1, XYLT2, SNX9, AIMP2, HSPA9, CLIP1, EZR, PCM1, MAPK1, S100A9, RPL17, CALB2, PFKL, DYNC1I2, LEO1, PA2G4, LAMC1, NRP2, ITPA, GGCT, PSMD4, RPL14, HGS, SEMA4C, VASP, RAD23A, GOLM1, GSTO1, MICA, HADH, NF2, RPL28, HERC4, FST, HNRNPA3, ADGRG1, TP53BP1, MTAP, NT5DC1, CD99L2, FDX1, ZRANB2, UPF1, CGREF1, BANF1, CCT8, C1R, H3-7, MMP1, SLIT1, FAT1, LNPEP, DCBLD2, DPYSL4, PPM1G, LGALS3, PCDH1, G3BP1, IQGAP1, CUTC, CANT1, SHMT2, PPIC, PRDX1, LRRC59, PSMG2, NCKAP1, RBM39, MYDGF, NSFL1C, SKIC3, CALR, ALCAM, ADSS2, RBBP5, FAM3C, APEH, CLTA, SLC44A1, GRWD1, PITPNB, CAB39, SRSF3, PFDN1, PSMC5, BCHE, CNDP2, PPP2R2A, OLFML2A, VPS35, GMPR, DNMT1, GAS6, CRTAC1, DKK3, SMARCE1, HS1BP3, RUVBL1, TOR1AIP2, EPN1, RPS28, FBN1, ARPC5L, UNC45A, MLANA, UAP1, CHMP3, REXO2, SUPT16H, CD59, TMEM123, HDLBP, APLP1, MGAT5, IFIT2, COPS2, SF3B2, SLC7A2, ANXA1, AZGP1, SNX12, YBX3, PLIN3, HMGN3, RO60, MYCBP, TRIM28, BOD1L1, CFAP157, CLCC1, MANEAL, RAB8A, FLOT1, HSPB1, GDI2, KPNA3, LTBP1, MFGE8, S100A6, MAN1B1, NAXE, SQSTM1, PSMB5, NUDCD3, CD9, MFAP2, LAMB2, ATP6V0D1, TSN, CALML5, LUC7L3, WDR44, ABI3BP, STAT2, GNB1, ENO1, ADAM23, JMJD8, BABAM1, PLAUR, SMARCA5, EIF4A2, P3H1, SPTAN1, SRSF6, MRPL12, DDX42, SLC45A2, PRPF8, AKR7A2, BIN1, CD320, XPO1, TTN, DDX5, SNX2, SKIC8, CTSA, PTPRF, TPMT, NUDC, ADAM9, OSBP, CCT6B, GBA1, PLOD1, EXOSC8, TYRP1, HLA-B, POFUT1, FUBP1, PCDHGC3, RPL21, TUFM, ASAH1, RNF20, SIL1, YWHAH, RNPEP, SRM, EPB41L3, GMPR2, BRCC3, OAF, MTREX, ANTXR1, FAT3, AMIGO2, ISG15, SF3A1, EDNRB, NQO1, PDCD6IP, ABRAXAS2, CTSH, DNAJC8, CBFB, PEA15, PPM1B, NPC2, NAA15, EIF4H, DNAJA2, LRPAP1, GPRC5A, IFI35, CDK6, AP1G1, TOR1B, TYRO3, ST3GAL6, MAP2K2, GET3, DDAH1, TPD52L2, DPYSL2, STUB1, NEU1, DCT, ARHGDIA, CNN2, KIF5B, VGF, CTH, NUP37, SP100, ELOC, HPRT1, RWDD1, ITGA5, VAPB, CSTF1, CHM, SSRP1, GALNT5, CCN2, CD58, ERAP2, TUBB4A, SF3B4, PUDP, NACA, CRK, SUGT1, TRIM25, DDX39B, RPL7, SPTB, COPS7A, SLC1A4, NUDT21, OAT, GALNT10, PYGL, ACOT9, PPP5C, B4GALT5, WDR64, GLOD4, PGK2, AGL, PREP, PWP1, PTGFRN, GON7, ESD, NAGLU, CTSC, PCBP1, CASP3, SLC2A1, SNX5, SNRPF, SUSD5, ITGA7, RCC2, EFNB2, ANKFY1, WDR1, AP3B1, CCDC6, HMGB2, CCN1, CFL1, PPP2R5D, NAGK, ATF6B, TMEM106B, SEC13, PICALM, RPA1, ACAN, NMI, EIF4A3, ATIC, CD99, ADK, AAMP, CCT5, NCBP1, PSMC3, TIMP2, VPS37B, ADAMTS1, SCRN2, XPOT, FTO, AFAP1L2, MCM6, CPPED1, APP, POFUT4, PTRHD1, CMPK1, FARSB, COL12A1, FAT4, HEBP2, CD82, CORO1B, IDO1, ELP1, RPS29, TOM1L1, CAP1, FXR1, ERH, GBP2, AKR1B1, PLTP, HEBP1, SERPINI1, EEF1D, STXBP1, CDC5L, KIF11, B3GNT9, NUMA1, CRIP2, LRP4, SEC23B, SRSF10, FKBP9, TWF2, DNM1L, AKR1D1, STAM, ACTB, MARCKS, RPS14, GALNT1, DPYSL3, CSTB, TTYH2, RUVBL2, HSPA4, PCOLCE, TTYH3, MMP14, BLMH, RPS3A, EXOSC4, RANGAP1, CLEC11A, PLXNA1, PLOD2, SGCE, STX12, NAGA, TSPAN10, DPY30, ZYX, NAP1L4, PKD1, HTATSF1, PCDH9, USP7, APLP2, PHF6, PLCG1, ITGAV, NT5C2, ACBD3, HEXIM1, RPIA, CCT6A, RPL27, PABPC4, HSPA2, MTDH, MIA3, YARS1, SSB, CACHD1, AMPH, CBS, THUMPD1, HDAC1, NUCB1, C11orf68, LUZP1, RHOC, ST8SIA2, NARS1, SCRN1, CRYZ, RPS11, CHST14, FBLN1, EMD, RBBP4, HIBCH, KPNA4, VPS4A, QSOX2, ACTN1, NEFL, MCFD2, VAMP7, PHGDH, PSPH, PNP, MACF1, RABGGTB, MME, MCTS1, DPP9, TSG101, GOLGA4, VIT, CBR3, CAPZA2, ROBO1, LMNB1, APEX1, GNPDA1, RPL18A, LFNG, UTRN, MINPP1, ABHD14B, COPS4, FKBP2, GALM, PTBP1, CIAO1, KLK6, VASN, PSMA6, SF3A3, RAB7A, SIRPB1, RBBP7, RPS16, PNPO, TMEM132A, CBR1, PSMD13, PLXNC1, CRTAP, SEC23A, CDH1, RCN1, SMC4, SLK, C5orf15, HSPG2, BZW2, AP3D1, UBR4, SPAG7, FN3KRP, EFNA1, LGMN, COPE, PSME1, COLGALT1, CARS1, ECE1, PSAP, VEGFC, PDE1C, STRN3, ACAT1, USO1, ARPC1A, RP2, CRIM1, ENTPD6, SRSF5, GNAI3, PFKM, TJP1, FUS, SRP72, NUP93, RAP2B, RPL3, CSF1, LGALS1, VCP, PSAT1, SSBP1, HMGCS1, OLA1, RPLP1, SPPL2A, DNAJC9, NLN, XRN2, SNX3, MANF, TNS3, RPS18, IL1RAP, RPS27L, GDF15, HMGN2, PRMT5, GSTP1, LAMP1, SDC4, EIF4B, PGLS, PDGFRL, CAPN2, GNAQ, PITHD1, SDC1, STMN2, CHD4, GALNT2, SEC23IP, ERP29, UBA1, PLXDC2, ATR, COL6A3, DCTPP1, NEK9, KREMEN1, CTNNA1, FZD1, RNF181, SPESP1, NAA50, PDE6D, TNFRSF1A, UROD, ACTN4, S100A1, SPARC, EXOSC9, IFT25, ME1, IKBKG, NPEPL1, STMN1, PCSK1N, G6PD, RPA2, EXTL2, EIF3K, PPA1, COPG1, STC2, EIF3L, INF2, TNPO2, C1S, PPID, BASP1, C1QBP, COL15A1, BTF3, PARK7, LUC7L, DNAJC7, KYNU, LAMA4, RPS15, CHORDC1, AMPD2, CTSF, ACLY, EIF3J, PSME3IP1, RPL8, LIF, SERPINB7, ENO2, TOP1, SND1, ALYREF, YWHAQ, SNRNP200, CTSB, IPO9, SHMT1, NDRG3, PSMD2, MYBBP1A, SF3A2, SEMA3C, HMCN1, AKR1A1, NPM3, CFH, U2AF2, IGFBP3, HDGFL2, COL18A1, CCT3, IGFBP5, TPT1, LIN7C, FKBP15, USP39, APOE, SF3B1, TUBA1C, COPB2, HYI, CASP14, NT5E, TCEA1, PPIH, KRT1, CD44, NES, RNF13, DDI2, CHMP2A, GAA, ATP1A1, NCAPG, TBC1D10B, HTRA2, DKK1, PODXL, KIRREL1, CAP2, TFG, ILF2, YBX1, SUMO1, GAPDH, TKT, PRPF19, TXNDC5, COL6A2, BCCIP, CAPG, CNN3, SRPX2, ADAM15, VAPA, EIF2S1, TIPRL, NRDC, TJP2, NECTIN3, LDHA, SLC43A3, TBCB, LSM2, AP2A2, MAPRE1, SH3GL1, NBL1, ADA, ARSB, KTN1, WDR26, DDX17, GLO1, SCARB1, EHD1, PCSK2, PSMC6, KIF23, SLC3A2, H1-0, PTMA, DHX36, FAF1, ITGB5, H2AC21, ATOX1, SET, PSMA3, PSMC4, IFIT3, NT5C, UCHL3, ALAD, HAT1, EXT2, H1-2, DDX6, PDIA3, EWSR1, DTD1, PRKDC, SMARCC2, EIF3G, NHLRC3, MYO18A, STRN, MAP7D1, ABCF1, HMOX2, ATP6V0A1, RENBP, SNRPA, GSN, DNAH11, PSMA1, MAGOHB, B3GAT3, PSMD9, PLP1, ADSL, HTRA1, NUCLEOLIN, PAM, CD63, TAGLN2, CAND1, ERP44, BLVRA, BST1, RAB14, ENOPH1, HEXB, GOLGB1, CKB, PRDX3, LXN, SIPA1, MYOF, PSMD12, HK2, GLB1, FLII, HSPE1-MOB4, RTN4, ATP1B3, CCT2, TTLL12, PDGFB, GID8, CYGB, UBA5, MGAT2, MAN2B2, FH, GEMIN5, IGFBP6, ARSA, COL8A1, TNC, MAPRE2, CPSF1, PDIA6, EIF3D, UPP1, HNRNPUL1, SSU72, TCN1, LASP1, SERPINE1, RAB13, PPFIA1, SEMA4B, MAPK14, CARM1, APOB, NPEPPS, GDI1, SGTA, SSNA1, CPVL, SLC38A10, ATAD2, RRM2, CAV1, HDHD2, CLN5, CSPG4, RTN4RL1, DSTN, RPL7A, SORD, PRMT1, LUM, GOT2, BLVRB, FTL, PAK1, YWHAG, RNASE4, PTTG1IP, NUDT1, GALE, CFI, TAF15, FHL2, ELOB, CCT7, UBE2M, MAGEA10, NASP, PSMB6, PSMD3, FN1, IL7R, COL1A1, SUB1, RAN, GBP1, FLRT3, SFRP1, ANXA11, PTK7, HNRNPU, ATP1B1, MVP, NOP58, MAP4, THAP12, ZPR1, PML, EIF2B2, GGA1, PPP4C, GPI, NOTCH2, DLST, AHNAK2, DYNC1LI1, GLG1, PALM, PSMB2, SUMF2, MGAT1, SDF4, UBE2R2, ICOSLG, SLC39A14, DRG1, RDX, MAP1B, ELL3, PLAT, UBE2I, RALA, PSMB8, PPP4R2, SRSF1, CRMP1, DBN1, CUL2, IFNGR1, PTPRS, IGFBP2, YWHAE, HSPA13, PIR, BUB3, AASDHPPT, PSMA4, WDR91, SEC31A, MYH14, DLD, CLTB, PSMC2

Column: EMBR-21-e50446-s005.xlsx-Dataset_EV4-Gene_names
Caption: four times the yield compared to digestion without de‐glycosylation (Fig EV1C, Dataset EV3 and **EV4**)  DatasetEV4  Click here for additional data file
Genes (261): GBA1, PCDHGC3, PEF1, VEGFA, RAB38, PDLIM5, TFRC, ARL8B, TCN2, CD36, AXL, CPVL, ADAMTS7, DIP2B, CHMP1B, CLU, RAB27A, IFIT3, FBN1, LUM, NUMA1, KIT, ANGPTL2, VGF, MYOF, DPP7, MAP1B, PHGDH, TSPAN4, FLNB, SEMA4C, APOD, CRIP2, RENBP, LAMP1, TCN1, LAMB2, ADAM10, IGSF8, CACHD1, SEMA5A, DDAH1, BASP1, S100A1, TYMP, GBP1, PRSS23, ATP5F1A, SERPINE1, LGALS1, RAB32, CEMIP2, COL1A1, NPTX2, CDH2, EGFR, EMILIN2, RNF13, TCEAL4, LXN, PLOD3, ANXA1, LIF, QPCT, NT5C2, SPARC, TSPAN3, CTNNB1, PLEKHB2, MFAP2, CD81, HLA-B, TSPAN10, EFEMP1, LASP1, PTPRS, RCN3, DNAH11, RAP2B, CPA4, SEMA6A, SCG2, DKK1, PIR, C1QL1, CLSTN2, CDH1, RTN4RL1, SLIT2, PRNP, NXN, TYRO3, VLDLR, CHL1, PTPRU, DCT, TTYH2, COL3A1, ESYT1, NRP2, COL1A2, CDH13, S100B, LOXL2, KIAA0319L, IGFBP3, GDF15, NPTXR, APOE, PTMS, MAN2B1, SMPDL3A, TYRP1, SDC1, NAGPA, VASN, FAT4, ISG15, LRRC4B, BCAN, SDC2, CPNE3, PAEP, CTSK, SPPL2A, IDO1, PLP1, MATN3, MVP, CAVIN1, EFNA1, CD276, TMEM109, IARS2, HDGF, LONP1, ITGB8, VEGFC, KMT2C, OSTM1, MINPP1, COL6A2, SLC1A4, SH3BGRL3, VPS4A, NBL1, PCSK2, IFIT1, LMO7, TGM2, CAPG, CD44, COL12A1, LAMP2, SPP1, CLSTN3, FSTL3, SDC4, IFI30, MMP8, PALM2AKAP2, IL7R, PSMB10, LINGO1, CNN2, TF, COL18A1, STC2, CDON, PSMB9, KIF23, EDIL3, PYGL, ERAP2, VIM, LAMA1, VAT1, CTH, SRPX, QPRT, RAB7A, CCL5, CSF1, ACAP2, STX12, EFNB2, CCN1, SCARB1, NRP1, ITGA4, IGFBP6, PARP4, ALCAM, KYNU, PCDH1, TPM4, SERPINH1, IL6, PMEL, TGFB1, DCBLD1, IQGAP3, SPARCL1, ISLR, PXDN, HSPG2, KLK6, ITIH5, EDNRB, PDGFRL, COL8A1, HMGA1, SEMA6B, PTPRZ1, EEF1A2, ASAH1, TNFRSF11B, CYGB, DPYSL3, NPC1, NECTIN3, HK1, S100A16, PLSCR1, SPTB, ADGRG1, SERPINF1, PLXNA1, GAA, MELTF, TNFRSF21, IGF2R, CBX5, CRIM1, SLC16A6, A2M, NRCAM, COL5A1, TTYH3, LTBP3, PFN2, COL15A1, IGSF3, CSTF2, MMP1, CAST, TNC, ACP5, VCL, DNAJB11, ENPP2, SDCBP, STC1, MCAM, C3, PLEC, SPOCK1, S100A4, SORT1, STX7, SRGN

Column: EMBR-21-e50446-s004.xlsx-Dataset_EV3-Gene_names
Caption: SILAC WM266.4/WM115, increasing four times the yield compared to digestion without de‐glycosylation (Fig EV1C, **Dataset EV3**)  DatasetEV3  Click here for additional data file
Genes (173): LTBP1, FREM1, VEGFC, PROS1, RPL8, TMSB4X, COL9A1, ADAMTS4, BANF1, PCDHGA11, LRP2, KREMEN1, IGFBP5, CLEC11A, ICOSLG, WNT5A, RPS5, SORT1, RPL24, RPL18A, SERPINF1, PDGFD, LRRTM4, LAMA1, APOD, C1QTNF6, EDIL3, SUSD5, ITIH5, PYGL, TGFBI, LAMB2, COL1A2, COL14A1, ISLR, LAMA2, NTN1, NELL1, ANPEP, CFI, TF, CD276, TCN2, PCSK6, POSTN, HMGCS1, H2BC26, DDAH2, DCT, SRGN, PAIP1, RPS9, COL4A2, VLDLR, FBXO2, COL15A1, FABP5, DLL3, APOC1, RPS18, CHL1, MAN1A1, SERPINA3, GALNT7, H1-5, PI15, MMP3, GLRX, CA12, FGFBP2, SORCS1, CBX5, THBS2, RPS13, SPARCL1, CYB5R2, DKK3, RPL36, ECE1, EMILIN2, MICB, ACAN, ANGPTL2, TPM4, ITM2B, RPS24, TYRO3, ITGA2, RPS20, MOXD1, ADGRG1, LTBP4, BGN, RTN4RL1, VIT, H1-1, CD33, LMNA, AGRN, RENBP, L1CAM, CNTN4, GDF15, VAT1, PZP, CRYL1, MCAM, STOM, PLTP, SPP1, CD36, MATN2, THBS3, FUCA2, CYTL1, NBL1, SPTBN2, CTSZ, MELTF, LGALS3, SFRP1, H1-2, MACROH2A1, HSPA2, SH3BGRL3, ACP5, AZGP1, LGI3, CHST1, RAB13, IGFBP7, SERPINI1, SERPINE1, TGFB1, NPTXR, NCAM1, S100A1, GDF11, ADGRG6, SPOCK1, FAT1, CTSH, APOE, SEMA3E, SLITRK6, PNP, ARHGEF2, S100A6, MMP1, NPTX1, SELENBP1, QPCT, CHST11, GASK1B, H1-0, CRIM1, NTM, FBLN1, COL22A1, TMEM109, VCAN, PMEL, BST1, THBS1, ROR1, HK1, C1QTNF1, H4C1, SERPINB1, HSPA13, IL1RAP, RPS6, COL4A5

Column: EMBR-21-e50446-s007.xlsx-Dataset_EV6-Gene_names
Caption: secretion rates, we observed highly conserved metastatic and primitive signatures (Fig EV2D and E, **[Link]**)  DatasetEV6  Click here for additional data file
Genes (158): DNASE2, CHST11, SEMA6A, NID1, AZGP1, HSPE1, ANLN, H4C1, NUCKS1, EMILIN2, RPS25, RPL32, CTSL, ASAH1, SEMA5A, SDCBP, RPL17, ARSA, GLA, SEMA7A, ITIH5, LOXL3, RPS4X, RPL18A, SPP1, MMP1, MAP2, RPS9, GSTP1, MINPP1, RPS16, PCDHB16, PLOD1, NDRG1, NEU1, TRIOBP, HLA-DRA, ATP5F1B, S100A4, CST3, RPL27, RPL27A, RPS5, TSC22D1, RPL15, EMILIN1, HLA-A, CD36, CTSC, ARGLU1, CD276, ATOX1, ACP5, SEMA3B, CTSH, PRPF8, SORT1, PCDH1, ISYNA1, SLC7A5, USP10, COL5A2, NOLC1, CTSA, WAPL, RPL23A, RPS7, NAXE, KIF4A, NAGK, RPL14, RPL7, RPS14, HEG1, LAMA1, RPL19, RPL7A, RPL10, APOE, COL1A2, RPS20, RPL5, ATP5F1A, RPS18, TTYH3, S100A3, ENPP2, RPS3A, LOXL4, CFI, FST, RPL6, RPL36, RPS15, GBA1, CDK2, CPVL, CRIP2, LUM, ANXA6, RPL21, LRP2, FSCN1, APOD, PGLS, PTMS, PCDHGA11, RPL30, KCNAB2, PCOLCE2, RPL18, NAGLU, QPCT, TMSB4X, LTBP3, RPS6, RPL29, SERPINE2, LGMN, CAPG, DFFA, LRPPRC, HLA-DPA1, LTBP1, ECH1, RPL4, UPP1, HLA-DRB1, CD74, HDGF, RPS13, PCDHB5, NELL1, PRDX2, IGFBP5, CNOT12, H1-2, HSPD1, CHD4, ADAMTS4, NES, THBS1, RPS2, PCSK6, PLTP, TPP1, ERAP1, PPIA, AEBP1, NPTX2, RPS23, TTYH2, PTPRS, LAMB2, MTPN, CTSZ, PMEL, GNS

Column: EMBR-21-e50446-s009.xlsx-Dataset_EV8-Gene_names
Caption: secretion rates, we observed highly conserved metastatic and primitive signatures (Fig EV2D and E, **[Link]**)  DatasetEV8  Click here for additional data file
Genes (200): JAG1, ATP5F1A, SWAP70, RPS4X, ANGPT1, EML4, LMNA, RPL24, DFFA, SQSTM1, LRP2, COL19A1, PODXL2, COCH, TNC, RPS5, GALM, RPS24, NBL1, SNRPD1, SLC39A10, PCDH7, USP10, SLC16A6, RPL9, SEMA5A, RPL27, COL9A3, PTMS, LRPPRC, HLA-DPA1, EIF3F, LGMN, CFL2, PGLS, CTSA, ADAMTS4, NID1, B3GNT7, CHST11, PCOLCE, HLA-A, ATP5F1B, TF, CLTB, TPP1, S100A13, NRP1, RPL37A, PSPH, RPS13, PIR, PMEL, NEU1, SFN, PI15, TGFB1, S100A4, RAB32, SRM, DLST, AIFM1, LOXL4, RPL4, FREM2, GDF15, CTSB, COTL1, GALNT7, LOXL3, NES, SERPINA3, LYPLA2, PCDHB5, PPIC, ZFYVE16, ACAA2, MAP2, PFDN1, SPP1, ISYNA1, FAT1, PCDHB2, SMPD1, ITGA3, NANS, SDC4, SNRPD3, S100A6, PCDHGA11, LAMA4, MMP1, RPL27A, RPS18, NAXE, ANLN, CCN1, RPS25, SERPINB6, TRA2B, MSN, FSTL5, ASAH1, ANXA1, FLRT3, QPCT, H4C1, CTSH, COX5B, CDK2, RPL36, TTYH2, COL5A2, RPS15A, LUM, HLA-DRA, AEBP1, SERPINE2, RPS14, CSF1, ACP5, PCDHB16, CGREF1, GSN, CTSD, PCDHGC3, PAGE5, CD44, SEMA3B, SHMT1, FST, NCAM1, CBX5, TWF1, PDGFD, TP53I3, PCDH9, CD74, SNRPA, AZGP1, RPS15, CDH2, SEMA6A, IGFBP5, FLT1, RPL15, SULF2, CEACAM1, QPRT, SNRPD2, GNPDA1, ANP32B, PPT1, CADM4, EMILIN1, SORT1, KCNAB2, CD109, LAMB1, COL1A2, GLA, CLEC11A, ANXA6, RPS27, NARS1, SNCA, PPT2, CPVL, FSCN1, UPP1, APOE, COL4A2, NPTX2, ARSA, RPS19, TPD52, HLA-DRB1, LOXL2, CALU, ATOX1, FBLN5, RPS7, CAPG, IGFBP6, XPOT, LTBP3, CST3, ARGLU1, BLVRA, CTSL, PTGFRN, PCDH1, RPL30, JPT1, HGS, LAMA1, CFI, COL12A1, PRDX2, RPS6
